Gene lists read by software from the paper's tables and supplementary files (Rummagene). Names were converted to human gene symbols, whatever the organism studied; row order is not kept.

Genes (11): COL16A1, COL1A1, COL1A2, COL3A1, COL5A2, FGB, HBA1, HBB, HSPG2, INS, SERPINA1
Column: gfaa307.nxml--Protein_symbol
Caption: decreased abundance in progressive subjects. The most significant 25 sequenced peptides are listed in **Table 2**  List of 25 most significant sequenced peptides of IgAN237 with lowest adjusted P-valuesCOL1A1COL16A1X3CL1INSCOL1A2FGBSERPINA1COL3A1HBA1HBBHSPG2COL5A2

Paper: PMC8719618
